Paper: PMC3063214
Source: Rummagene, which extracts columns of genes from supplementary tables. Genes are given as human symbols even where the study used another organism, and not in the table's order.

Column: 1465-9921-12-28.nxml--Gene
Genes (9): SCGB1D4, SCGB2A1, SCGB1D1, SCGB3A1, SCGB1C1, SCGB2A2, GAPDH, SCGB3A2, SCGB1D2
